Paper: PMC13761491
Source: Rummagene, which extracts columns of genes from supplementary tables. Genes are given as human symbols even where the study used another organism, and not in the table's order.

Column: v1.xml-Table_6-Item
Genes (5): BCL2, BMP2, CDC42, ERG, FGF23
